Gene lists read by software from the paper's tables and supplementary files (Rummagene). Names were converted to human gene symbols, whatever the organism studied; row order is not kept.

Genes (18): ALOX5 BCL11A CORIN GAPDH GSTA4 HAS3 ICAM1 INSIG1 MCM2 MEF2C MSTN NRP1 PDGFA PPP1R1A RAPGEF3 SERPINF1 TRPV4 UTS2
Column: tjb-48-06-442.nxml-Table_1-Gene

Genes (119): AK8 AKR1C3 ALOX12 ALOX5 ANO1 APOBEC3G AQP3 ARRDC4 ATAD3C ATOH8 ATP8A1 AVPR2 B3GALT5 BCL11A C1orf210 CA3 CASTOR2 CD22 CD300A CDRT4 CFAP119 CLEC2D CLSPN CNTNAP3C COL12A1 CORIN CPA4 CTAGE15 DCLK1 DDTL DNAH11 EBI3 FAM53A FANCB FBXL18 FCN3 FRZB GALNT3 GOLGA6L9 GPNMB GPR137C GRHL3 GSTA4 H2BC21 HAS3 HMGCS1 ICAM1 ID3 IGSF9B INSIG1 INSL3 KANTR KLHL31 KLRD1 LOC122539214 LOX LRRC39 LSMEM1 LTB4R2 MAP2 MCM2 MDGA1 MEF2C MSTN MUC12 N4BP2L1 NAIP NLRC3 NOS1AP NPIPB12 NPIPB4 NRP1 NTF3 ORC1 P3H2 PCDHB14 PDGFA POMK PPP1R1A PRR15 PRSS33 RAPGEF3 RCAN2 RDH16 RFESD RNASE1 RNASEH2A S100A10 S100A14 SATB1 SBSPON SERPINF1 SGK1 SGK2 SLC16A6 SLC25A21 SLC7A11 SLC7A2 SLCO4C1 SPARCL1 SRCAP STRC STXBP6 SUSD2 SYTL5 TAS2R5 TCN1 TGM2 TMPRSS4 TNFRSF9 TRIM22 TRPV4 TXNDC5 UTS2 VCAN ZBTB20 ZNF493 ZNF649 ZNF804A
Column: tjb-48-06-442.nxml-Table_4-Gene_ID

Genes (118): AK8 AKR1C3 ALOX12 ALOX5 ANO1 APOBEC3G AQP3 ARRDC4 ATAD3C ATOH8 ATP8A1 AVPR2 B3GALT5 BCL11A C1orf210 CA3 CASTOR2 CD22 CD300A CDRT4 CFAP119 CLEC2D CLSPN CNTNAP3C COL12A1 CORIN CPA4 CTAGE15 DCLK1 DDTL DNAH11 EBI3 FAM53A FANCB FBXL18 FCN3 FRZB GALNT3 GOLGA6L9 GPNMB GPR137C GRHL3 GSTA4 H2BC21 HAS3 HMGCS1 ICAM1 ID3 IGSF9B INSIG1 INSL3 KANTR KLHL31 KLRD1 LOX LRRC39 LSMEM1 LTB4R2 MAP2 MCM2 MDGA1 MEF2C MSTN MUC12 N4BP2L1 NAIP NLRC3 NOS1AP NPIPB12 NPIPB4 NRP1 NTF3 ORC1 P3H2 PCDHB14 PDGFA POMK PPP1R1A PRR15 PRSS33 RAPGEF3 RCAN2 RDH16 RFESD RNASE1 RNASEH2A S100A10 S100A14 SATB1 SBSPON SERPINF1 SGK1 SGK2 SLC16A6 SLC25A21 SLC7A11 SLC7A2 SLCO4C1 SPARCL1 SRCAP STRC STXBP6 SUSD2 SYTL5 TAS2R5 TCN1 TGM2 TMPRSS4 TNFRSF9 TRIM22 TRPV4 TXNDC5 UTS2 VCAN ZBTB20 ZNF493 ZNF649 ZNF804A
Column: tjb-48-06-442.nxml-Table_4-Gene_name

Paper: PMC11698195
